Source: Rummagene, which extracts columns of genes from supplementary tables. Genes are given as human symbols even where the study used another organism, and not in the table's order.

Genes (6): C4A C5 C6 C2 C7 C3
Column: bioengineering-11-00129.nxml-Table_1-Body

Paper: PMC11154333
